Gene lists read by software from the paper's tables and supplementary files (Rummagene). Names were converted to human gene symbols, whatever the organism studied; row order is not kept.

Genes (29): AKR1C1, AKR1C2, AKR1C4, ALB, ALOX5AP, APOA1, APOA2, APOA5, BAAT, BCHE, CBR1, CSNK2B, CYP27A1, CYP2C9, CYP2D6, CYP2E1, DBI, ECI2, FABP1, FABP4, G0S2, GC, GLB1, GPX2, HMGCS2, ID1, PLPP1, SCP2, SULT2A1
Column: Table_2.xlsx-sheet_1-Supplementary_Table_2_Univariate_and_mulitvariate_Cox_regression_analysis_results
Caption: previously screened LMRGs were subjected to univariate Cox regression analysis and the LASSO method. **Supplementary Table 2**  Click here for additional data file

Genes (28): AKR1C1, AKR1C2, AKR1C4, ALB, ALOX5AP, APOA1, APOA2, APOA5, BAAT, BCHE, CBR1, CSNK2B, CYP27A1, CYP2C9, CYP2D6, CYP2E1, DBI, ECI2, FABP1, FABP4, G0S2, GC, GLB1, GPX2, HMGCS2, PLPP1, SCP2, SULT2A1
Column: Table_1.xlsx-sheet_1-Supplementary_Table_1_Differentially_expressed_Lipid_metabolism-related_genes_between_the_primary_and_metastasis_HCC
Caption: the Reactome Pathway Database (https://reactome.org/), and 28 genes were obtained ( Figure 2D and **Supplementary Table 1**)  Click here for additional data file

Paper: PMC10014552
